Gene lists read by software from the paper's tables and supplementary files (Rummagene). Names were converted to human gene symbols, whatever the organism studied; row order is not kept.

Genes (7): CBS GCDH HLCS MAT1A PAH PTS SLC22A5
Column: fgene-15-1197151.nxml-TABLE_2-Affected_gene

Paper: PMC10877023
